Paper: PMC8156942
Gene lists read by software from the paper's tables and supplementary files (Rummagene). Names were converted to human gene symbols, whatever the organism studied; row order is not kept.

Column: brainsci-11-00631.nxml--Gene
Caption: guidance regulating brain connectivity, dendritic growth, synaptic plasticity/transmission, cell adhesion, and sex hormone biology (**Table 5**)  Expression status in brain, cellular localization, and biological role of established and suspected genes associated with SLD susceptibility; the list is sorted by chromosomeKIAA0319LMRPL19GCFC2(C2orf3)ROBO1CEP63VEPH1SPRY1PCDHGSPOCK1NRSN1 (VMP)DCDC2KIAA0319FOXP2CNTNAP2CCDC136FLNCBDNFGRIN2BTEX49 (LINC00935)Cyclin T1TUBGCP5NIPA magnesium transporter 1NIPA magnesium transporter 2Cytoplasmic FMR1 interacting protein 1DNAAF4(DYX1C1)CYP19A1CMIPNSFMC5RDYMNEDD4LNCANPCNTDIP2AS100BPRMT2MYO18BRBFOX2PCDH11X
Genes (5): BDNF, NCAN, ROBO1, KIAA0319, CEP63
